Paper: PMC3119261
Gene lists read by software from the paper's tables and supplementary files (Rummagene). Names were converted to human gene symbols, whatever the organism studied; row order is not kept.

Column: v1.xml-Table_1-Gene_s_in_region
Genes (11): LPA, MIA3, SORT1, WDR12, PCSK9, MRPS6, SH2B3, CXCL12, PHACTR1, LDLR, MRAS
